Paper: PMC13738280
Gene lists read by software from the paper's tables and supplementary files (Rummagene). Names were converted to human gene symbols, whatever the organism studied; row order is not kept.

Column: BLOODA_ADV-2025-016640-mmc1.pdf-17-Gene
Genes (7): EGFR, ERBB4, FGFR1, IRAK1, PDGFRA, ROCK1, TRAF6
